Paper: PMC11240893
Source: Rummagene, which extracts columns of genes from supplementary tables. Genes are given as human symbols even where the study used another organism, and not in the table's order.

Column: ijms-25-07094.nxml-Table_1-Gene_Symbol
Genes (13): GNAI3, MAOB, CHI3L1, NOX4, SH3PXD2B, PRDX1, SYK, GLUD1, ASPDH, HVCN1, LOXL3, GAPDH, CYBB
